Source: Rummagene, which extracts columns of genes from supplementary tables. Genes are given as human symbols even where the study used another organism, and not in the table's order.

Genes (30): PES1, RPLP0, PUM1, CDKN1B, ABL1, PGK1, YWHAZ, GADD45A, ACTB, TFRC, GAPDH, MRPL19, POP4, UBC, TBP, MT-ATP6, PPIA, POLR2A, B2M, ELF1, IPO8, CDKN1A, RPL37A, GUSB, HMBS, PSMC4, CASC3, HPRT1, RPL30, EIF2B1
Column: CTS-10-201-s001.docx-0-Symbol
Caption: Supplementary Table S1. List of 32 housekeeping genes screened for selection of most stable endogenous controls in human urine  Click here for additional data file

Paper: PMC5421733
